Paper: PMC3248027
Gene lists read by software from the paper's tables and supplementary files (Rummagene). Names were converted to human gene symbols, whatever the organism studied; row order is not kept.

Column: JBB2011-468705.pdf-1-Gene_symbol; JBB2011-468705.nxml--Gene_symbol
Caption: of biologically relevant genes, involved in neuroprotection, neural developmental processes, and neurotrophic functions (see **Table 1**)  Selected ATSC-specific upregulated genes involved in neurospecific functions (P < 0.01)SLC1A1CDH2CELF2VLDLRNRP1NGFBENC1GCH1FGF2NDNPRPS1PGAM1
Genes (12): CDH2 CELF2 ENC1 FGF2 GCH1 NDN NGF NRP1 PGAM1 PRPS1 SLC1A1 VLDLR
